Paper: PMC8329958
Gene lists read by software from the paper's tables and supplementary files (Rummagene). Names were converted to human gene symbols, whatever the organism studied; row order is not kept.

Column: fgene-12-682050.nxml--Gene
Caption: Illumina MiSeq (San Diego, CA). A full list of genes sequenced is provided in **Table 1**  Target genes included in NGS PanelAARSALT1ARHGEF10ATP7ABSCL2CCT5DMN2DYNC1H1EGR2FGD4FIUREG4GARSGDAP1GJ B1HSPB1HSPB8IFRD1IKBKAPKIF1AKIF1BKIF5ALITAFLMNALRSAM1MED25MFN2MPZMTMR2NDRG1NEFLPMP22POLGPRPS1PRXRAB7AREEP1SBF2SEPT9SETXSH3TC2SLC12A6SMAD1SOD1SP110TDP1SURF1TGFB1TRPV4TTR
Genes (45): ELP1, SBF2, TTR, EGR2, ATP7A, SETX, PMP22, HSPB8, KIF5A, MTMR2, ARHGEF10, DYNC1H1, MFN2, SH3TC2, KIF1B, MED25, NEFL, SURF1, POLG, NDRG1, MPZ, SOD1, TRPV4, PRX, TGFB1, TDP1, KIF1A, SLC12A6, BSCL2, LRSAM1, PRPS1, CCT5, LMNA, SEPTIN9, IFRD1, LITAF, SP110, FGD4, AARS1, HSPB1, REEP1, RAB7A, SMAD1, GPT, GDAP1
